Paper: PMC8730815
Gene lists read by software from the paper's tables and supplementary files (Rummagene). Names were converted to human gene symbols, whatever the organism studied; row order is not kept.

Column: msphere.00940-21-st001.docx-0-Gene
Genes (19): APOH, C8A, C1QC, AHSG, APCS, C1QB, APOB, C3, HBB, NPTN, C1R, FN1, APOD, C4B, DNAJA1, CFH, HPX, APOA1, EMB

Column: msphere.00940-21-sd001.xlsx-Proteins-Unnamed_0; msphere.00940-21-sd001.xlsx-Proteins_RMNorm-Unnamed_0
Genes (1871): SMC1A, AP2S1, UGP2, IGF1R, NAPRT, CAP1, NCBP1, RAB18, AGTRAP, ANP32A, PAK2, RTN3, ARL6IP4, GGT1, DDX18, IDH3A, STX11, HNRNPC, CES1, RPS27, MRI1, FIS1, RACK1, ATIC, EIF4A1, ACSL1, RPL27, NPTN, FUS, FKBP3, SGTA, CD48, GGH, DOK3, TMC6, SRP9, PPP1CA, GLIPR2, ATL3, SMS, ARCN1, DSC3, H1-2, LSS, SF3B2, DSTN, MAPKAPK3, NAPA, S100A6, IPO7, ATP1B3, HNRNPH3, AP3M1, AHCYL1, TYK2, GRK2, ACTN4, TNFAIP3, EZR, PTGES2, PRKCSH, NHERF1, HNRNPUL2, CTDSP1, ADD1, SRSF7, CPNE1, MPP1, LUC7L2, SPCS3, ADAM10, LAMTOR3, PSMA3, RUVBL2, CLINT1, ERLIN1, KHDRBS1, ORAI1, FCGR1A, PRMT5, SRSF5, UPF1, DSC2, ACTR2, CD63, ERAP2, KPNB1, ARF3, PCBP2, COPG2, RPS15A, SNRPB, DYNLL2, LUC7L, AP2A1, SORL1, TUFM, PSMD12, UNC13D, MAPK1, SNX2, RPL27A, YWHAQ, LAPTM5, SERPINB1, NME1-NME2, LST1, IL16, HBA1, RPL13A, KIF14, RPL10, ETFA, COPS3, SLC44A2, RAB8B, HPR, GANAB, LAT2, CCT2, RAP1A, GNAI3, PYGB, STK10, WIPF1, PAICS, GCLC, PARP1, RPS14, XPOT, LETM1, FLNA, SEC11A, IFITM2, YBX1, ARF4, PPA2, APIP, COPS7B, ATP6V1D, PEBP1, RPS11, ANPEP, MVD, TCP1, RARS1, SYNCRIP, ATP11A, EXOSC6, PLIN3, PPP2CB, CHMP4A, EXOC5, AHSG, RAN, GSTP1, RPL37A, CALR, SQOR, CSK, DDOST, NHP2, LYZ, NUDT21, PTTG1IP, PPP2R5A, SPCS2, PREP, ATP2B1, GSS, RPS26, EIF4G1, TNFAIP8, GSN, ABHD14B, CLTC, TKT, TPP2, AFG3L2, CSRP1, IDH3B, CLIC4, GPS1, COG3, EPB41L3, H3-3A, RAB1B, PRDX1, GSTO1, IMPDH1, CORO1B, KRT74, PTGFRN, RNASET2, PRCP, TF, RCC1, HSP90B1, CAD, METAP1, AIF1, CNDP2, GET3, CKM, RPS12, SWAP70, MYH2, ADAR, USP9X, LRPPRC, RPIA, IQGAP3, SNX1, SRPRA, FPR2, ACTC1, PTPN6, MYO1D, KIF5B, TOR1AIP1, AIFM1, PSMB1, EFR3A, LYPLA2, CTSG, FCN3, ENO3, GAR1, KRT16, HNRNPD, CYBA, DNASE1L1, LIMS1, ECH1, GPI, MARCKS, XPNPEP1, BOLA2, MOB1B, LONP1, LOC102724023, CFD, USP7, STK4, PVR, MCM2, AZGP1, ISOC1, SLC39A11, PSMA1, VAMP7, SMC3, HPRT1, GALNT2, B2M, NCF1, HADHA, TMED2, PSMD8, ITGA4, TSNAX, SH3BGRL, PRPS2, SFPQ, SET, ADGRD2, S100A7, DDX46, SPNS1, BAX, RTCB, THEMIS2, ACP1, C4BPA, THOC2, SSR1, PTPRA, AOC3, MTDH, SF3B4, BST1, SPTBN1, FLG, ACAT1, KPNA3, ARPC1B, TOP2B, RPS20, CHMP1B, MANBA, ALDH18A1, GAS7, MATR3, RPL22, PKP1, CPOX, PGAM5, CTPS1, TNIP1, ATP11B, TYROBP, PITPNB, RPL7A, ACLY, LPCAT2, APOBR, ZC3HAV1, CORO1C, TAOK3, RPL7, GC, GAPDH, ABCF1, RAB3D, TTR, COPE, CFP, HMGCS1, CPNE2, ME2, SNRPD1, CAPN1, ARSA, YWHAG, DNPEP, FLOT1, SUCLG2, GRK6, HNRNPU, GALNT1, PABPC1, RPL24, DIAPH1, PDIA4, KYAT3, PPIL1, UBA5, PREX1, SNF8, PAFAH1B1, ESD, SYK, NME1, MTAP, CTSZ, KIF4A, NARS1, NAGA, HNRNPM, PPP5C, STX7, HSPA1B, VDAC1, SUCLA2, RANBP1, GLRX3, BIN2, CARD9, BROX, TMED9, PGAM1, PLXNB2, SRP72, PTPRCAP, PSMD1, ACAA1, CAPZA1, FBP2, RAB21, SRSF3, FARSB, CTSC, ATAD3A, SEC22B, PDIA6, RPS6KA1, GMPS, ITM2B, VPS36, SLCO4C1, EEF1D, HNRNPA0, ACO2, TXNIP, DLST, NPM3, PHB2, TMED10, INSR, OLA1, ACTB, HINT1, LSM6, COTL1, CHMP4B, PMPCB, CTSA, CD101, H1-4, H2BC12L, RDX, HSD17B10, PXK, OSBPL8, PPCS, STX4, RAB3GAP2, C4B, PPT1, SSBP1, GSPT1, CEACAM6, DTYMK, ANXA6, ANXA3, A2M, SLC3A2, ZDHHC5, TRIM21, COX6C, ADD3, CPSF7, RAC3, S100A12, PPM1A, HRG, MNDA, GPX1, SNU13, KRT2, EEA1, ERH, NT5C2, C8A, SNAP23, ARF6, HNRNPAB, SERPIND1, C19orf38, MAN2B2, AK2, GOT2, PFN1, CANX, NME3, SEC13, PDCD4, NOP56, PSMC4, MAT2A, SIRPA, AMPD2, HYOU1, TM9SF2, H2BC21, LGALS9, ACTR1A, PSME2, P4HB, C3, MECP2, NDUFA10, PDIA3, EIF2S3, PSMB6, LTF, PHB1, OTUB1, CDK1, UCHL3, CCT6A, TSN, ATP2B4, HRNR, ARHGAP17, GALK1, ARL6IP5, EPHX1, UBR4, GNB4, RRAGB, POGLUT1, DNAJC13, SEC23B, EIF2B1, PEDS1-UBE2V1, BAG2, UQCRC2, TSPAN14, IARS1, SDCBP, ECHS1, RAB33B, JCHAIN, RPL18, TARDBP, PPP1CC, TTLL12, LRBA, ATP5F1A, SAA2-SAA4, HDHD5, DDX21, TPM4, EIF3C, RAB4A, TNFRSF1B, ACAP2, PRTN3, PYCR2, MRPL22, PRRC1, VPS35, ALG5, RPS3, SIRPB1, RASA3, ERP44, TMBIM1, RPL23A, SLC25A6, PTP4A1, COPB2, CCAR2, ACAD9, RPS16, EXOC2, CD58, NNT, DDX1, ROCK1, CARHSP1, ADH5, GLUD1, SRGAP2, VAT1, PIK3CD, NUDT1, VPS26A, SUB1, PARVG, ALDH16A1, RPL15, SBSN, LDHAL6B, WDR1, LTA4H, PPM1F, NDRG3, FKBP4, UBA2, NIPSNAP2, SAE1, GAPVD1, LYPLAL1, MARS1, FTL, MAT2B, PURA, NAE1, TUBA1C, PSMC3, CDC50A, EPDR1, MSRA, EEF2, KRT14, RAB2A, GNG5, SH3BGRL3, PRDX4, SNRPD2, KRAS, FGR, NAP1L1, SRP68, PAK1, SLC43A3, BCAT2, GLB1, TOLLIP, RPL5, SRRM2, ALB, SYNGR2, CREG1, BPNT1, SCAMP2, SPI1, TFRC, HEXB, APEX1, LY75, PSTPIP2, FKBP1A, EIF3D, RHOA, DDX17, TIAL1, PLCG2, HDAC2, ESYT2, ARHGEF6, PLAUR, RTN4, EIF4A3, AP3D1, API5, RALB, PSMA7, ATP6V1G1, RPS7, G3BP1, IQGAP2, TUBAL3, BSG, U2AF1, P2RY2, RPN1, DNAJA1, RPN2, SUMO3, TIMM44, APMAP, SEPTIN9, HSPA9, PSMB4, CD86, FKBP5, ANP32E, PPP1R7, VTN, YTHDF3, HP, H2AC21, SERPING1, SNRPD3, HK3, PIP4P2, HBE1, MT-CO2, SF3B1, SORD, MESD, SERINC1, LMNA, UBE2L3, COPS8, RASAL3, DNAJB11, SSR3, IGSF6, NUDC, EIF4A2, VDAC3, DYNC1LI1, NCSTN, PRDX6, DPM3, NCF4, SEC31A, BLMH, APOA1, ARHGAP1, SLC30A1, PIP4K2A, CD4, SCARB2, APAF1, OXCT1, RPL10A, EHD1, GNAS, RPL38, S100A4, GDI1, TMCO1, FDPS, PRMT1, CNN2, ATP2A3, RCC2, ARSB, IDE, RPSA, GLIPR1, PRDX2, STK38, MDH1, COPS2, PAFAH1B3, RASGRP2, NAMPT, ALAD, NBEAL2, GCA, RAC2, ATG3, ATP5F1C, QARS1, SLC25A24, PDHB, SMARCE1, WDR18, NPC1, ABCC4, RBM39, GART, COX4I1, SRPRB, BUB3, TMPO, RHEB, RRM1, ANXA5, RPS25, KLC1, CKLF, NDUFS3, RANBP2, ARRB2, LSP1, BASP1, RPS3A, CDC37, RAB5A, RP2, PSMA6, SNX27, SKAP2, SLC67A1, TAOK1, TNPO3, ACAP1, PSMD6, SEC61B, TOMM40, CPT1A, PRPF40A, EIF3J, ATP5PD, LAMTOR1, GOT1, GAA, DNAJC7, PSMG1, YKT6, RAB22A, RPS27A, CFH, NAA11, HSD17B12, RAB11B, HDAC1, SARS1, VNN2, YARS1, HNRNPH1, TIMP1, PSMD14, SQSTM1, RGS19, LTC4S, GLO1, RAP1B, MCM5, SLC12A6, TSG101, PAFAH1B2, TNNT3, EIF4G2, VPS37B, RGS14, TM9SF3, SLC1A4, VPS4B, ACAT2, LAMTOR4, MYO5A, PTBP1, PSMD13, STEAP4, RPS10, TXN, PLEC, MARK2, CD53, IPCEF1, LRRC47, CRLF3, ACSS2, LILRB2, GMDS, PSMD2, UBE2K, ADSL, SLC25A3, FPR1, CHMP2A, KRT6B, MYO1G, ATP6V1E1, PPP6R1, GLRX, THOP1, AIP, AHCY, PNP, SEMG1, CMTM6, HLA-A, RPS17, SRSF2, AP1S2, G6PD, APOOL, MYL10, PFKL, QDPR, LAP3, DDB1, ACTG1, DDX5, TUBA1A, HACL2, IGF2BP1, NAA15, ATP5PO, LBR, TRAP1, SH3KBP1, FCHSD1, PEPD, VBP1, WASF2, IPO5, PRKAR2A, GYS1, SLC7A5, SRSF9, USP14, PLCB2, GLG1, IQGAP1, ETFB, PDXK, ZMPSTE24, AP1S1, RALA, PRKCB, SERPINC1, SUCLG1, HSPA8, HNRNPA2B1, UGGT1, RALY, MOGS, CDSN, ILF2, APOH, GRPEL1, ITGAM, IGSF8, TPM3, KCNAB2, PEF1, HNRNPH2, SF3B3, EIF3A, ITGAL, EIF3E, LCN1, EDC4, HNRNPUL1, HNRNPL, FTH1, RPL29, PPP2R1A, SACM1L, DGLUCY, DLD, IARS2, NOMO3, HVCN1, TNPO1, PRSS3, CD46, GNAQ, EIF1, LANCL1, MBL2, F11R, SLC1A5, TADA2B, C1R, COPS4, SSR4, DPP7, ANO6, PYCARD, COPA, BRI3BP, KRT9, SUPT16H, VAV1, PIN4, PTPN7, SNRPG, NQO2, DECR2, SEPTIN7, ACTBL2, TARS1, ALCAM, IDH1, ATP8B4, STK26, PSMD7, PPIH, DPP3, PRKCA, CYRIB, ASAH1, OSTC, VCP, H2AC6, MBOAT7, MPST, TSPO, UQCRC1, LRCH4, NSF, AP1M1, APRT, H2AZ2, CAPG, SYTL1, NIT2, HMGB2, TXNDC5, RASA2, EWSR1, H1-10, EXOC1, ANXA1, DRG1, CR1, ICAM1, MYH6, SASH3, SERPINB4, EIF6, CLIC1, LRCH1, DPP9, PMM2, CAT, RPA1, LDLR, MCM7, MCCC2, LARS1, C9, KRT13, CNP, CARS1, GPX4, ILF3, RECQL, PRDX3, ATP5MF-PTCD1, COPS6, FLG2, SLC35A4, RPL4, ANXA4, CD81, YWHAZ, IGF2BP3, DEK, PLD1, S100P, ARG1, ATP6V0D1, STRAP, PFDN1, PF4, GSTK1, SH3GLB1, PILRA, HNRNPR, TKTL1, ERO1A, SNRNP200, DSP, ATP6V0C, TAGLN2, SRGN, HPCAL1, F2, HSPD1, NASP, UBE2M, SLC25A10, PFKP, ARL15, CLEC12A, LAMP2, VCL, KARS1, MYO18A, RPL18A, NAPG, GMFB, KRT77, ELMO1, ARPC3, CD82, DHX9, YWHAH, GARS1, HM13, RNPS1, TALDO1, ENG, EIF1AX, CLDND1, CAB39, TPM1, TMEM205, NONO, CUTA, ESYT1, SEC62, CALML5, TMEM33, RPL14, PSMB10, FMNL1, ADGRE5, MPZL1, KRT3, SLIRP, H3-7, EIF3L, FLII, ARHGAP4, RAP2B, COPB1, TRIM28, DNAJC5, RAB14, SERPINB12, FAH, RASSF2, ARPC5, RRAS, TMEM165, DOK2, ARPC4, TPI1, RPS4X, LRRC59, PTPRE, AP1G1, RAB27A, ARHGAP9, NRAS, CASP14, PSMD11, ZYX, VPS25, RBM14, INPP5D, UBA6, PGLS, NADSYN1, H3C15, IFI16, TLN1, HNRNPA1, FUBP1, POR, PMPCA, SEC24C, RPL32, CUL4A, FN1, RAB6A, TSLIG3B, ARHGDIA, ACSL3, MAP4K4, MCM4, PPP6C, RAB1A, TAPBP, MYADM, GBE1, CCDC88B, CUL2, SEC61G, CSE1L, BABAM2, H2AC20, ALDOC, MCM3, LDHA, CAPZB, PDCD10, PTGS1, RPL17, CDK5, EEF1G, RPS28, ATP2A2, CYFIP1, CCT5, LDHB, CP, SKIC3, EBP, RPS19, GEMIN5, MACROH2A2, ABCE1, FABP5, CYBRD1, HMGB1, MCM6, LMBRD1, ATG7, NIPSNAP3A, UBA1, C5AR1, HCLS1, SPTAN1, CTBP1, ARHGEF1, MANF, ALDH9A1, EIF3B, FH, EIF3F, WAS, PSMB3, NRDC, PSMC5, PSMB9, CYBB, PYGM, BANF1, TBC1D10C, PRKAR1A, TPT1, OSTF1, ADA, CYC1, ACOT7, CD33, OXSR1, NACA, ABI1, MYH9, GOLGA7, PHGDH, SLC29A1, PDCD6, STXBP2, S100A14, RPL12, PSMB7, ECPAS, ARHGAP25, KIF23, RPL36, TOP1, LMAN1, LTB4R, RAB10, SCAMP3, SLC2A5, SLC25A11, PLEK, ECHDC1, ERMP1, SPTLC1, ELAVL1, FASN, RPL11, SLC16A3, ERLIN2, SEC63, NDUFA13, RPL19, ITGA6, RAD50, PGP, RHOG, FARSA, CHMP5, KCTD12, LANCL2, SNRPE, PLXNC1, ACOT13, PSMF1, NANS, HCK, NFKB1, CKMT1A, TRA2B, MTPN, EIF5A, ARPC2, ATP6AP2, ASL, MYH13, PRKCD, NUDT5, ACADVL, PLP2, CS, PSME3, ALDH3B1, PSMG2, GNB1, MYH4, MIF, GNG2, TFAM, TCIRG1, SSB, CAMK2B, PARK7, RAB35, DSG1, EXOC7, PPP2R2A, ILK, CST7, PROS1, WASHC4, RPS23, MAN2B1, RHOF, RPL36A, MYO1F, JAK1, GLS, DUT, EEF1B2, RBMX, CNPY3, S100A11, ITPA, POLR2B, COPG1, PSMA2, FCAR, PKN1, PSTPIP1, RNPEP, PIK3R1, SLC16A1, STIM1, CAPN7, PFDN5, PRPF8, SLC4A2, NMT1, SAR1A, SERPINA1, ARPC5L, S100A8, LYPLA1, RER1, RPS13, PRKDC, SLC44A1, TUBB, DCTPP1, UBE2D3, PADI4, MYG1, VTA1, PLCB3, ANKRD22, TUBG1, SLC2A3, YWHAE, KRT17, APBB1IP, VAMP8, PIP, HLA-C, DPYSL2, PM20D2, ABCD1, LASP1, RTCA, SHKBP1, LPXN, YIF1B, SUMF2, ACSL4, PSMB8, CTSD, EXOC4, PGD, LAMP1, NDUFB3, AP2B1, HSD17B11, STOML2, HADH, EMB, SNRPA, EIF3K, TUBA4A, SF3B6, SLC25A1, RPLP2, VASP, PRPF19, GNB2, FNTA, JUP, PTP4A2, IL1RAP, LSM3, C16orf54, SNX3, ALYREF, TXNL1, TUBB4B, HBB, DKC1, ALDH3A2, ECI1, RPL21, APPL1, CD37, CYSTM1, CCT7, C1QBP, RPS15, TST, DYNC1H1, HADHB, DBNL, PTPA, CCT8, RAB32, EIF3H, SUN2, AGL, PA2G4, TESC, HNRNPK, CIB1, ACP3, ANKRD44, PBXIP1, AKR7A2, AOC1, NAGK, H3C1, EXOC3, COPZ1, ACTN2, PTGES3, HMGN2, SIGLEC9, CPPED1, YWHAB, ARHGDIB, RAP1GDS1, NIBAN1, CHMP2B, LMAN2, ZDHHC18, CERS2, LNPEP, USP24, MDH2, SYPL1, CD55, TOR4A, GNG10, DHX15, CHMP6, CSTB, NOP58, H2AX, STT3A, CBR3, ERBIN, NPEPPS, WARS1, PTPRC, NUCLEOLIN, BST2, SYNGR1, PCNA, LAIR1, AGPS, PCBP1, HNRNPF, HSD17B4, PSME1, CPM, EVI2B, MPO, EXOC6, STIP1, TPP1, PYGL, XPO7, TWF2, TUBB6, HP1BP3, MAP2K1, SAMHD1, EIF3I, WDR77, ATP1A1, M6PR, TOR1A, ATP2A1, BCAP31, ATP6V0A1, CHCHD3, GNPDA1, SMAP2, DDX6, ARL8B, CLU, HEXA, ATP6V1B2, ABRACL, ATP6V1A, PPP3CA, CBX3, ENO2, IL17RA, ATP5PB, ITIH2, GAPT, ENO1, DLG1, MVP, RAB7A, SND1, RPL13, APOA2, SEL1L, PRKACA, DEF6, SELPLG, PRDX5, DDT, CISD1, OSBP, UFC1, TTC1, USO1, CSNK2A1, FCER1G, SEPTIN6, PLSCR1, EFHD2, MYL6, SHMT2, FERMT3, PSMD3, RBBP4, EHD4, NADK2, PTPN11, CSNK2A2, IMMT, LAMTOR2, CAMK1, ELMO2, AIMP2, NDUFV1, EIF2S2, HSPA4, MINK1, CELF2, CORO7, LRG1, MTHFD1, GRHPR, RPL9, HARS1, AIMP1, CIT, GNS, RPS21, ACTN1, FCGR2A, ATP6V1H, EIF4E, SNRPA1, CYFIP2, KRT4, CCT3, FAF2, XRCC6, ANTXR2, RSL1D1, RIPOR2, RAB8A, TMEM50A, RPS6, GNA13, DCD, PGM2, PGRMC1, CDA, SLC29A2, PCMT1, PLEKHO2, RPLP1, KRT78, CYB5B, GPD1L, PNN, AK1, TNFAIP2, TOM1, ARAP1, MAPK14, MACROH2A1, PTRHD1, SIGLEC7, SRRT, MCCC1, HK2, HEBP2, GDI2, SNX5, IMPDH2, CNOT1, CUL4B, EIF2S1, ATP5F1D, TRIM25, APOA4, RPL35A, THRAP3, CTSS, PGM1, DOCK2, RPL23, EIF3M, AARS1, PABPN1, TGOLN2, H4C1, AZU1, NSDHL, XRN2, RACGAP1, MGAM, KRT8, VPS28, CHMP1A, RPL6, ITGB1, SLC2A1, KRT80, PSMB5, PRAM1, DDX39B, NCLN, CPD, ACTR3, KPLCE, FKBP2, TBCB, RAB4B, HIBCH, CSNK2B, TMC8, SAMM50, STUB1, SPCS1, ITGB2, GMIP, APOB, TMEM87A, TBC1D10B, LYN, PIK3AP1, CSDE1, SNRNP70, PSMC6, RPL28, ARHGEF2, SEMG2, COMT, DOCK8, DNM2, S100A9, NCKAP1L, NUTF2, SCRIB, PKM, FLOT2, RPL3, PDCD6IP, SEPTIN2, SAR1B, DDX3X, SMPDL3B, AP3B1, CFL1, DERA, ARRDC1, BPI, COXFA4, AKR1A1, ADCY7, APOC3, FAM120A, VAMP2, CYB5R3, FBL, SNTB1, KRT5, RPL35, FUCA1, APOC1, ITGA5, KRT1, MSN, HAT1, HSPH1, RTRAF, PDS5B, RPS2, VDAC2, SIGLEC5, SERPINB6, RAC1, HSP90AA1, KPRP, RAB5C, CMPK1, PRC1, MYL12B, CACYBP, RPL31, MITD1, CBLB, SVIP, ADSS2, CORO1A, WBP2, AFP, RPS8, TMEM192, GRB2, USP5, GYG1, EPB41, CYCS, DSC1, DCXR, SLC75A1, TBXAS1, KHSRP, CDC42, SCAMP4, STAT3, CRKL, LMNB1, UBE2N, RAP2C, LUC7L3, IGF2R, TMEM106B, HPX, SCAMP1, SLC25A5, SRI, MYDGF, RPLP0, PSD4, HSP90AB1, ALDOA, STOM, DNAJC3, PRSS1, AP2A2, DNM1L, MIX23, PDHA1, MAPRE1, PPIB, SPART, PSMD4, VAPA, ARF5, CD300LF, CD47, DHRS7, PSMC2, SMCHD1, ARRB1, HNRNPA3, ANXA7, CD59, APOL1, RAB5B, NCF2, CCT4, PON1, TOMM22, CAND1, ARL3, PPIA, LSM4, ALOX5AP, MAP2K2, GMFG, VPS26B, NINJ1, C1QB, NUP93, HSPE1, PSMA5, PSMA4, ATP5F1B, PGRMC2, DLAT, SF3A3, SPN, SH3BP1, DIP2B, DCTN1, KRT6A, CHI3L1, XRCC5, PSMB2, AP2M1, ARHGAP45, DCK, ANP32B, HDGF, TPD52L2, AP1B1, DAZAP1, ATP5ME, CXCR4, SFXN1, NAP1L4, STXBP3, NPM1, ITGAX, TIPRL, DARS1, COLGALT1, TMX1, TECR, CBFB, ACADM, EEF1A1, SELENOF, RANGAP1, VPS29, SEPTIN8, SRSF1, RPS24, SUGT1, IMPA1, DGKZ, RRAGC, APCS, RPL8, EPRS1, RPS6KA3, SEPTIN11, PLG, KTN1, MTCH2, APOE, C1QC, IDH2, LRPAP1, C1QA, RAD23B, APOD, ERP29, ADK, DDAH2, SLK, BTK, ARHGAP30, CSTA, LCP1, LGALS1, IST1, TMOD3, SRP14, RPL34, EFTUD2, PLBD2, RPL30, TMEM63A, BZW1, RPS9, HLA-B, GUSB, XPO1, ANXA2, KRT10, VARS1, GSR, C5, RUVBL1, PTPRJ, THOC6, COA3, SCP2, RNH1, RPS5, PECAM1, NSFL1C, NAXE, SCPEP1, HSPA5, UBE2I, TXNRD1, RO60, CAPNS1, PSAT1, PUS1, GNAI2, CASP3, EIF5B, COX7A2, ADPGK, ANXA11, STMN1, APEH, GLMN, IMPA2, CAPZA2, RPS18, FDFT1, MLEC, ELOC, HIBADH, HMGA1, PACSIN2, UQCRB, UQCR10, ICAM3, ETF1, GCN1, PSMC1, TGM3, FEN1, UTRN, PPA1, DNAJA2, PGK1

Column: msphere.00940-21-sd001.xlsx-aEV-DC_vs_sEV-DC_RMNorm-Unnamed_0
Genes (10): MBL2, C1QB, AHSG, C8A, APOD, HBB, HPX, C4B, APCS, APOH

Column: msphere.00940-21-sd001.xlsx-aEV-SEC_vs_sEV-SEC-Unnamed_0
Genes (17): BLMH, HMGA1, CFH, SDCBP, A2M, HPX, C1QC, JCHAIN, FN1, PIP4P2, C1QB, AHSG, C8A, TTR, C1R, APOH, CP

Column: msphere.00940-21-sd001.xlsx-aEV-SEC_vs_sEV-SEC_RMNorm-Unnamed_0
Genes (20): PIP4P2, FN1, BLMH, C8A, SDCBP, APOH, CFH, TTR, HPX, C1QB, A2M, AHSG, JCHAIN, HMGA1, H1-4, CP, APOC1, C1QC, H1-2, C1R

Column: msphere.00940-21-sd001.xlsx-aEV-SEC_vs_aEV-DC-Unnamed_0
Genes (15): H2AC6, BANF1, HNRNPM, H2AC21, H4C1, MACROH2A2, CYRIB, MACROH2A1, H2BC21, H2BC12L, H2AZ2, TOP1, DSC2, LAPTM5, H3-7

Column: msphere.00940-21-sd001.xlsx-aEV-SEC_vs_aEV-DC_RMNorm-Unnamed_0
Genes (19): H2AC21, QARS1, HNRNPM, ALDH16A1, TOP1, MBL2, DSC2, BZW1, H2AC6, H3-7, CYRIB, H2AZ2, BANF1, SMS, H4C1, H2BC21, MACROH2A2, MACROH2A1, H2BC12L

Column: msphere.00940-21-sd001.xlsx-sEV-SEC_vs_sEV-DC-Unnamed_0
Genes (22): MACROH2A1, H2BC12L, H4C1, H3-7, H1-4, CYRIB, HNRNPM, H2BC21, MECP2, H2AC21, QARS1, H2AC20, CPSF7, HNRNPUL2, TOP1, H2AZ2, ALYREF, ESYT2, JUP, MACROH2A2, HMGA1, H1-2

Column: msphere.00940-21-sd001.xlsx-sEV-SEC_vs_sEV-DC_RMNorm-Unnamed_0
Genes (42): H2AC21, ME2, CYRIB, H2AC20, QARS1, MACROH2A2, H3-7, ESYT2, CTBP1, PLEC, ACADM, OXCT1, H2AZ2, ECI1, HIBADH, BANF1, H2BC21, H2BC12L, ACAT1, ALDH16A1, H1-4, CORO7, BZW1, LIMS1, SRRT, MACROH2A1, ANP32E, DLD, ALYREF, MECP2, TOP1, EXOSC6, ACAA1, PPP6R1, SMS, CPSF7, H1-2, H4C1, WDR18, HNRNPUL2, HMGA1, HNRNPM

Column: msphere.00940-21-sd001.xlsx-Proteins_Peptides-Gene_Symbol
Genes (1489): MACROH2A1, TNNT3, RAB4A, SMC3, GET3, SRP72, RAB32, PSMC6, TFAM, FKBP5, GLRX3, RP2, ACTN2, LRRC47, CAPG, IGSF8, ARCN1, FLNA, ANKRD44, SFPQ, PDHB, ATP2A2, LAT2, PPP2CB, TKT, SCPEP1, DYNC1LI1, TMX1, ARF5, NME1-NME2, EEF1G, PPIH, ITGA5, RUVBL1, LMBRD1, USO1, SAE1, LST1, MINK1, PPCS, FABP5, SIGLEC5, EXOC5, SRI, GANAB, ALDH18A1, CAB39, SCAMP4, ERH, CEACAM6, HP1BP3, NIT2, UBA1, PADI4, GSTO1, KRT2, ATP5PO, EIF2S3, CSE1L, GCA, TUBB, AOC3, SEC23B, PDIA6, XPO7, CPPED1, RAC2, G3BP1, RECQL, PRKDC, LTA4H, PEF1, DECR2, RAP1GDS1, IL17RA, EIF2S1, THOC2, PYCR2, SNRPG, PGK1, ECPAS, EIF5B, ACAT2, PRKAR2A, DYNC1H1, LDHAL6B, DDX18, SASH3, S100A4, CLEC12A, SCAMP2, SYTL1, TNFAIP8, ENG, CALR, ATP5F1D, SYK, GPS1, PON1, APBB1IP, PLXNB2, PPA1, RPL23, CTSG, EIF4G1, OSTC, APPL1, ZC3HAV1, MAPK1, NAPA, MVP, ARF6, NCF2, ATP5F1A, CYC1, YARS1, MCM7, CHMP6, DSC1, GMPS, DIAPH1, AP1S2, NIBAN1, ARHGDIB, HLA-B, CAPZA2, MTCH2, PSMC1, SERPINB6, ATG7, IDH1, CCT5, PRDX6, KRT80, RPL35A, LMNA, ATP6V0D1, NDUFV1, EIF3A, HNRNPR, EBP, MBL2, CARS1, GYG1, USP24, PRKAR1A, ERP44, GDI1, LYPLA2, RPL37A, IPO5, PSMB6, KPNB1, CRKL, DDX21, DDX46, IARS2, FKBP1A, ELMO2, PSMD11, IL1RAP, CASP14, NADSYN1, SERPINA1, CUL2, CAT, RPL34, LAPTM5, GLUD1, MANF, PDCD6IP, ANXA6, COX6C, CS, RPS12, C8A, PLCG2, TOLLIP, PITPNB, PPP3CA, TBXAS1, SAA2-SAA4, ANPEP, SNRPB, MBOAT7, RAB7A, HMGB2, SIRPB1, CCT7, RPL21, FH, PFN1, PHGDH, RACGAP1, RGS14, RPL3, RALB, TUBA1A, TOMM22, HPRT1, EPRS1, NCSTN, EXOC6, SLC16A3, TMED9, CTSC, SLC25A1, RAB18, RAP1A, CR1, NPC1, MYH13, NRAS, S100A8, TAPBP, EFR3A, APEH, STAT3, CYBA, IPO7, SSR4, PSMD3, SH3BGRL3, GBE1, AP1G1, PRKCA, ARPC5L, PARK7, RPL4, SRSF7, FKBP4, PAFAH1B2, HNRNPL, GRPEL1, ABCC4, SNRPD3, SLC43A3, THOC6, COPB1, C19orf38, SH3BGRL, HADH, PRMT5, CCDC88B, ATP2A3, TIMM44, ECHS1, APIP, RPS7, ATP2A1, RPL28, TUBA4A, TNFAIP2, TPP2, RPL27, SWAP70, HSD17B4, PTPRE, PYGB, MRPL22, AHCY, PLCB2, BCAP31, RAP1B, P2RY2, LAMTOR1, XRCC6, PAK2, SNRPD1, LPXN, TPP1, CTSS, CUL4A, ATP5F1C, GLO1, CD300LF, CCT8, THOP1, STX7, ANXA3, DPP3, DBNL, CD37, COPG1, KRT1, ANXA4, RPL24, PSMD7, PGM2, IST1, AP3D1, RPS28, CCT2, DSP, LUC7L, COPS4, KIF4A, MAP2K2, TXN, ALG5, RAB6A, SLK, PEPD, EFTUD2, CPD, SLC29A1, SVIP, TMED2, PPIB, IDH3B, ENO3, SLC16A1, TUBB6, ABCE1, FAF2, YWHAB, RPS10, RHOA, PLBD2, FLG2, DSTN, SRGN, SND1, DKC1, PCMT1, HSPH1, COPS7B, LTC4S, RHOF, ATP6V1A, FAH, GAR1, VPS4B, TM9SF3, NDUFS3, FUBP1, COMT, EZR, RAC3, IQGAP1, PLP2, PTRHD1, TIMP1, DDX6, AFG3L2, ATP5PB, GDI2, RPL10, TMEM87A, NPM3, RAB3D, HYOU1, CAPN7, RAB5C, STIP1, KIF5B, ARL8B, IGSF6, TOP2B, SLC75A1, TCIRG1, PA2G4, UGGT1, PXK, ARF4, FIS1, CNOT1, RAB4B, ADAM10, ATP6V0A1, SERINC1, GAS7, G6PD, GALK1, AK2, HMGA1, ICAM1, ACAP1, ATG3, ALDH3B1, DNM2, SSBP1, FARSA, S100A6, SLC25A24, CDK5, DNASE1L1, PARVG, XPNPEP1, ARF3, PMPCB, RAP2C, CDC42, ARRB1, KHDRBS1, GSTK1, HNRNPH1, F11R, TMED10, VCL, CLINT1, APOB, SLC25A11, KRT14, SELPLG, NAGA, SHMT2, PPM1F, ATP1B3, EFHD2, GAA, LBR, CPOX, TPD52L2, WIPF1, NAE1, RPL36, RPS2, CES1, VTN, BAG2, UBE2L3, SEMG1, USP14, ECHDC1, S100A7, COX4I1, GRK6, PTP4A1, PFKP, EXOSC6, SERPINC1, PIK3R1, PPP6C, TXNDC5, CFD, CD82, CNP, DCK, DNAJC3, CYFIP1, PSMD12, CCT6A, USP5, PRKCB, C3, ADD3, PIP4K2A, FLII, GRB2, RPS23, KCTD12, DPP7, HRNR, RUVBL2, TKTL1, TSN, CARHSP1, MPZL1, ECH1, SF3B4, GLS, SRP14, TSLIG3B, UCHL3, RPS6KA1, H2BC21, PFDN5, SNRPA1, NUCLEOLIN, TMOD3, ACLY, PYGM, PTGES3, DDB1, APOD, PRKCD, ANTXR2, TUBAL3, ITGAM, TAGLN2, PRPS2, NCLN, MANBA, EEF2, CDC50A, SERPINB1, SIRPA, APOC3, EIF3J, PVR, MTAP, ITGAL, VPS36, DCD, PLCB3, HBB, TNFRSF1B, APOC1, FLG, COX7A2, RPL7, PF4, WARS1, SIGLEC9, DCTN1, TCP1, CXCR4, RPS18, PIP, GNAI3, PPP2R5A, BANF1, SMPDL3B, TGM3, CD53, SMC1A, ILF3, PSMD6, RAB2A, FNTA, RPS19, GLIPR1, TUBB4B, CNDP2, DSG1, CARD9, ARL6IP5, TECR, RPL6, RALA, C1R, H1-2, FDFT1, SLC2A1, PRCP, SH3GLB1, HDGF, HNRNPF, DSC3, VBP1, ARPC4, CKM, AMPD2, ACTBL2, PURA, BLMH, KPRP, BZW1, GLG1, HNRNPK, SEC24C, LGALS9, UBA2, PSMB8, TIAL1, COPE, UBE2N, GNB4, ITIH2, CCT3, ARRB2, KPNA3, ARHGEF6, SNRPA, MCM2, TFRC, PTBP1, AKR1A1, MNDA, SRP68, PSAT1, SCAMP3, H2AC20, CD86, HM13, RAB21, MDH2, HSPE1, NQO2, ARHGAP30, PSMB4, SNRPE, HSD17B10, RTCA, SF3B1, ESYT1, IGF1R, GYS1, SPNS1, GALNT2, ACTR3, COXFA4, ACOT13, CST7, ALDH3A2, OSTF1, PSMA5, SLC30A1, TST, YWHAZ, RPN1, GMDS, KCNAB2, TM9SF2, STXBP3, KRT17, KRT77, PACSIN2, VCP, DAZAP1, SRRT, CDC37, NME3, KIF23, UQCRC2, STT3A, ENO1, PRDX3, FTH1, NOP58, PPA2, LDHA, CHMP4B, BUB3, RPL13, NUDT1, H2AX, NAA11, PAICS, TMC8, C5, ROCK1, ERP29, LSS, SUCLG2, RPL7A, NPTN, RAB1B, KRT16, LAMP2, RAB10, HSP90B1, EIF4A2, CIT, AIF1, OXCT1, ILF2, ANXA5, FDPS, PSMB7, ITGAX, PKM, DRG1, RAB5B, GPI, MTDH, TSNAX, AIP, PSMD1, KRT3, PSMC4, DNAJA1, MT-CO2, SNX5, ATP6V1E1, MAPRE1, ITGA4, AP1B1, SEPTIN6, SIGLEC7, TTC1, LAMP1, SLC44A2, RPL35, CYBB, DLD, HNRNPU, FASN, PLAUR, EXOC1, GNB1, C1QA, GAPDH, FPR2, DNM1L, PPP6R1, PDS5B, PSMA3, KARS1, CHMP5, UBA6, ADPGK, DPYSL2, PDIA4, DCTPP1, DHX15, PDXK, PBXIP1, GART, UBE2K, SF3A3, MLEC, MECP2, ALDH16A1, GGT1, LRPAP1, CPNE2, PMPCA, SH3KBP1, EIF4A1, DYNLL2, ADCY7, PRDX1, KPLCE, TPM4, CRLF3, CCT4, VTA1, ATP5ME, AP2B1, CLTC, EXOC4, PREP, GALNT1, DOCK2, YWHAE, LUC7L3, LMNB1, CELF2, CDK1, ANO6, MYH9, HEXB, IGF2BP1, ELAVL1, NAP1L4, LTB4R, EPHX1, ACTR1A, GLRX, TESC, NCBP1, NASP, SMS, PSMA4, SDCBP, AZGP1, APOA1, SERPINB12, LSP1, MPST, HSPA5, SLC44A1, VPS29, SBSN, RAB11B, PSMA2, LAMTOR3, INPP5D, SRPRB, DDOST, OSBP, BAX, HRG, SYNGR2, LETM1, STX11, VAT1, MYH4, CLIC1, KIF14, ATP2B4, CPNE1, CBR3, FKBP3, STXBP2, KRT10, DOK3, GSS, SNRNP200, PRPF8, DDAH2, STK38, SNF8, ETFB, NME1, APMAP, PRPF19, PSMC2, EIF2S2, PTTG1IP, SNAP23, ALB, ACTC1, NUDC, PHB1, THRAP3, S100A14, PPP2R1A, METAP1, FCGR1A, ACP3, LRRC59, CREG1, SNX3, MSRA, NAGK, PILRA, RPS11, TIPRL, GAPT, HNRNPA3, DIP2B, MCCC2, GNG10, KLC1, PSME1, PCNA, EEF1D, GAPVD1, HADHB, TARS1, ATIC, GNG5, PGP, RPLP0, CORO1C, MCM6, EPB41L3, SUGT1, PSMA6, TPM3, SUB1, RAB27A, ETF1, TNPO3, CD47, CORO1B, PPP1CA, APOE, HAT1, ARPC1B, TMC6, MDH1, PLEC, SORD, TRIM25, HEXA, COPG2, TALDO1, AP2S1, PSMB3, MYH2, SAMHD1, CD33, GOLGA7, GNAS, PGAM5, SRSF5, XRN2, TRIM28, GCLC, FUCA1, EVI2B, LRCH1, GLMN, TMEM106B, SNRPD2, RRM1, S100P, GNG2, CAMK1, PTGFRN, CLIC4, HVCN1, HBE1, HIBADH, PSMG1, CORO7, S100A11, TOM1, KRT5, PRDX5, ATP11B, SLC1A5, TTLL12, MGAM, DDX39B, MIF, GRHPR, PREX1, RNH1, DLST, CAND1, FTL, ATP5PD, CSTB, TLN1, CTSA, AIMP1, GOT1, EIF3C, RPS16, CPSF7, ADA, SPTBN1, HSP90AB1, PLEK, NHERF1, ITGA6, BRI3BP, API5, RPN2, YWHAH, IQGAP2, SLC29A2, BROX, PTPN11, KRT8, FAM120A, LAMTOR2, LGALS1, TNIP1, LUC7L2, RASA3, LCP1, APCS, STEAP4, PSMD4, TMEM192, EIF1, PHB2, ARL3, ACTN1, SEC61G, SLC1A4, RPS9, MAT2B, VNN2, RANBP2, MYO1D, WBP2, CYSTM1, BPI, PARP1, GPD1L, RALY, ANP32B, COA3, CYB5R3, NPEPPS, GNAQ, RBM39, KRT78, CACYBP, DNAJC5, SERPINB4, VASP, LILRB2, RASSF2, RARS1, C1QBP, HMGCS1, LYZ, RPL12, HP, RPLP1, RRAS, ARL15, ABCD1, ATP5MF-PTCD1, PYCARD, AZU1, SCAMP1, TSPO, HCLS1, RPL38, AIMP2, SRSF9, HSD17B12, XRCC5, CNPY3, PSMD13, PLIN3, SEPTIN7, LPCAT2, SNX27, MYO18A, PIK3CD, PRSS3, MIX23, SRSF1, H2AC6, ATP6V1B2, NAPG, CAPZA1, MRI1, EIF2B1, ACP1, HSPA4, RANGAP1, FERMT3, LSM3, DHRS7, RPA1, ALYREF, PSMD14, GGH, SPI1, NDUFB3, C1QC, PSTPIP2, FUS, XPOT, CD4, ANXA1, CSRP1, PSD4, ARAP1, RRAGB, CAPNS1, RPL10A, DPM3, BASP1, ISOC1, RGS19, C9, PKP1, EWSR1, UNC13D, HDAC1, CYFIP2, PGLS, PNP, CAPN1, RPS3, CHMP1B, PPP2R2A, TF, SEL1L, ARPC2, DDX5, TPI1, FLOT2, CYRIB, KTN1, STOM, PGD, PPIA, RASGRP2, RCC1, RPS25, TOR1A, GEMIN5, SUN2, RPL8, GMFG, SEC61B, CD46, DARS1, VAPA, SLC2A3, CTPS1, ME2, SSB, TBC1D10B, DEF6, PSMB2, DOCK8, UQCR10, SUCLG1, SEC22B, ARPC3, IMMT, CFL1, PTPRCAP, STRAP, NIPSNAP3A, AHCYL1, NARS1, GLIPR2, ARHGEF1, TNPO1, NDRG3, NUTF2, CMTM6, HNRNPH2, WDR77, RTN3, ATP1A1, EEF1B2, GNA13, ACTN4, HPCAL1, RSL1D1, PGRMC1, RAB5A, ACSL3, RAB8A, ALAD, KHSRP, RER1, PTPRJ, PRC1, ABCF1, FARSB, AP1M1, PSMA1, MAPK14, ARRDC1, ABI1, ADK, MTHFD1, YWHAG, PLXNC1, P4HB, FCER1G, ALDOA, OLA1, AGTRAP, NAA15, TPT1, CDSN, FCGR2A, COTL1, RAC1, NANS, SEC13, RPS6, RPS21, YWHAQ, ERLIN2, EEF1A1, PSMA7, EIF3L, EPDR1, PDCD6, AGPS, POLR2B, HDAC2, C4BPA, PAFAH1B3, MSN, ZDHHC18, PCBP1, ECI1, ACTG1, SRRM2, AGL, TRIM21, PRDX4, STIM1, H1-4, PRDX2, LYN, GMIP, LIMS1, RANBP1, PYGL, CIB1, UFC1, LYPLAL1, ALOX5AP, CALML5, PCBP2, PPP1CC, B2M, EIF4A3, HPX, ZMPSTE24, PFKL, SLC25A10, APEX1, PM20D2, TRAP1, WAS, APRT, ACADM, WDR1, CAD, RAN, SET, TOMM40, ANKRD22, ARHGAP1, CYBRD1, RPS20, EIF6, TMEM50A, ATP6V1G1, GLB1, ALDOC, EIF3K, SYPL1, SAR1B, STK4, ATAD3A, A2M, CAP1, PSMD8, PSMC3, FEN1, UTRN, PSMD2, GNB2, RAB14, POGLUT1, RPS3A, LRG1, PIK3AP1, EIF3D, CMPK1, ARHGDIA, MOB1B, M6PR, RPS27, ARG1, APOL1, VDAC2, SMAP2, FGR, UQCRB, COPS2, RPS8, PSMB1, BPNT1, SERPIND1, HNRNPH3, UBE2M, SKIC3, LAP3, IGF2R, PRKCSH, ANXA7, HNRNPA0, BCAT2, DDX3X, NAMPT, ANXA11, QDPR, KRT6B, SEC63, TUBA1C, VDAC3, DHX9, VPS37B, HSPA8, CANX, FCN3, BSG, PTPN6, MYH6, TOR4A, ITPA, PRRC1, EHD1, ATL3, HMGN2, GNAI2, MAN2B2, PROS1, RCC2, THEMIS2, SEC31A, CSDE1, RBBP4, RPL13A, DERA, RAB1A, GOT2, LCN1, LMAN1, CD58, SNTB1, RPL11, MARCKS, STMN1, AK1, BTK, ANP32E, PMM2, RPS13, NCKAP1L, IGF2BP3, PSMC5, PRPF40A, NNT, RAD23B, CISD1, ATP6V1H, YKT6, VPS25, WASF2, GNS, ARSA, MPO, PRKACA, TBC1D10C, SLC35A4, ARHGAP17, SPTLC1, AP2M1, IDH2, PAFAH1B1, BST2, CD48, RPLP2, CKLF, EDC4, TAOK3, ACADVL, PLD1, DDT, SNRNP70, SAR1A, DNAJA2, H2AC21, RAB22A, ABRACL, MCM5, GSTP1, SH3BP1, LRCH4, ELMO1, UBR4, UPF1, AP2A1, FBP2, SEC62, STX4, HSD17B11, PSMB10, CHI3L1, HPR, PDHA1, PPIL1, RAP2B, S100A12, DNAJB11, VPS26B, GNPDA1, PEBP1, H2AZ2, LNPEP, TUBG1, PGRMC2, RPSA, TOP1, PTGS1, ZDHHC5, SPCS3, ADSS2, PDCD4, MYO1G, VAMP7, KRAS, RPL15, ORAI1, HK3, FMNL1, PSMB9, HSP90AA1, NINJ1, HNRNPC, ERMP1, ACSS2, COPS3, KRT6A, PAK1, HNRNPUL2, ICAM3, SNX1, EEA1, MAP2K1, FPR1, VPS35, AP3M1, SUPT16H, UQCRC1, SLC7A5, RPL22, SEMG2, MAT2A, PLEKHO2, SYNGR1, ARHGAP25, ADH5, KRT13, CD101, RAB3GAP2, CFH, SF3B3, ITM2B, GSPT1, LRPPRC, RAD50, TMEM63A, COG3, CHMP2A, TYROBP, ACSL1, COPA, EIF3B, RPL14, SFXN1, LSM6, ACTR2, CDA, S100A9, TRA2B, IFI16, CORO1A, DNAJC13, CHMP4A, SLCO4C1, KRT9, CAPZB, STOML2, YTHDF3, LASP1, SLC2A5, AP3B1, C5AR1, BST1, RHOG, PDIA3, HMGB1, RASAL3, ALDH9A1, JUP, F2, CSNK2B, SAMM50, SORL1, SKAP2, ACAD9, C1QB, EIF3M, SNX2, GSN, RPL36A, MCM3, HEBP2, CNN2, LANCL2, ALCAM, SLC25A6, ATP5F1B, LMAN2, EHD4, FKBP2, APOH, NCF4, H1-10, BIN2, EXOC2, STK10, CPT1A, PSMB5, PKN1, EIF4E, TAOK1, PLG, MYO1F, CTSZ, INSR, PSMF1, ACSL4, ARPC5, TSPAN14, ATP6V0C, GSR, SPTAN1, MAN2B1, DTYMK, RO60, SLC25A5, TADA2B, CSK, GUSB, VAMP8, ANP32A, AKR7A2, NSF, TUFM, VDAC1, RRAGC, RPS4X
